Paper: PMC8557133
Source: Rummagene, which extracts columns of genes from supplementary tables. Genes are given as human symbols even where the study used another organism, and not in the table's order.

Column: v1.xml-Table_1-Unnamed_0
Genes (5): CD34, CD8A, CD274, FAP, CD68
